Paper: PMC5902856
Source: Rummagene, which extracts columns of genes from supplementary tables. Genes are given as human symbols even where the study used another organism, and not in the table's order.

Column: 12864_2018_4651_MOESM2_ESM.docx-0-Reference
Caption: glycerolphospholipid metabolism and other studies [17–19]. Ortholog group predictions were carried out using Orthofinder (v0.**2**)  Table S1. List of Atlantic salmon (Ssa) genes involved in phospholipid (PL) de-novo synthesis, lyso-PL synthesis, and lipoprotein (LP) formation pathways. Nomenclature of salmon genes was based on their human (Hsa) and zebrafish (Dre) orthologs. Numbers after underline in Ssa names indicate salmon-specific gene duplicates. NCBI gene ID of salmon and zebrafish is also listed in table. Reference listed the origin of zebrafish genes used for identification of salmon genes. (DOCX 29 kb)
Genes (37): PEMT, CHKB, LPIN1, GPAM, PGS1, CRLS1, LCLAT1, PCYT1B, SAR1B, PLPP1, LPIN2, ETNK1, CDIPT, LPCAT2, LPCAT4, LPCAT1, LPCAT3, GPAT3, ETNK2, PTDSS2, PCYT1A, CHKA, SELENOI, PTDSS1, GPAT4, PISD, LPGAT1, CHPT1, APOA4, AGPAT3, PLPP3, SAR1A, LPIN3, MBOAT7, PLPP2, PCYT2, GPAT2
